Paper: PMC9133999
Source: Rummagene, which extracts columns of genes from supplementary tables. Genes are given as human symbols even where the study used another organism, and not in the table's order.

Column: sj-docx-1-cix-10.1177_11769351221100727.docx-1-Immune_checkpoint_molecules
Caption: sj-docx-1-cix-10.1177_11769351221100727 – Supplemental material for An In Silico Analysis Reveals an EMT-Associated Gene Signature for Predicting Recurrence of Early-Stage Lung Adenocarcinoma  Click here for additional data file
Genes (26): CD27, CD28, ICOS, CD200, CD40, TNFRSF4, ICOSLG, HAVCR2, CD276, HHLA2, CD274, CD200R1, IDO1, CD47, VTCN1, LAG3, CD80, CTLA4, PDCD1LG2, VSIR, TNFRSF18, CD40LG, CD70, BTLA, TMIGD2, CD86

Column: sj-docx-1-cix-10.1177_11769351221100727.docx-1-Gene_symbol
Genes (31): PDCD1LG2, CD47, CD274, CD200R1, CD200, TNFRSF4, SIRPA, CD70, CD27, LAG3, TNFRSF18, PDCD1, TNFSF4, CD40, VSIR, CD80, TNFRSF9, HHLA2, TNFSF9, CD28, CD86, CTLA4, CD40LG, HAVCR2, ICOSLG, CD276, ICOS, TMIGD2, BTLA, IDO1, VTCN1
